Paper: PMC5833417
Gene lists read by software from the paper's tables and supplementary files (Rummagene). Names were converted to human gene symbols, whatever the organism studied; row order is not kept.

Column: 41419_2018_342_MOESM8_ESM.docx-0-Symbol
Caption: Supplementary Table 3b
Genes (37): AIFM1, ARFGAP1, ASNS, ATF3, ATF4, CEBPB, CREB3L2, CXCL8, DDIT3, DNAJB2, DNAJB9, EDEM1, GFPT1, GOSR2, GSK3B, HERPUD1, HM13, JUN, KDELR3, KLHDC3, MYDGF, NCK2, NRBF2, PDIA5, PPP1R15A, SEC31A, SELENOS, SERP1, STC2, SYVN1, TNFRSF10B, TRIB3, UFM1, USP13, WIPI1, XBP1, YIF1A

Column: 41419_2018_342_MOESM13_ESM.docx-0-Symbol
Caption: treated and control samples in our expression profiling assay (Fig. 4a and Supplementary Tables **S5a**)  Supplementary Table 5a
Genes (34): ATP1B1, BLOC1S1, CHAF1B, DAP, FANCL, FNBP1L, HK2, ITGB4, LAMTOR4, LARP1B, LSM4, MAP1LC3B, MTSS1, NPC1, NRBF2, PNPO, PRKAG2, RFWD3, RRAGC, SH3GLB1, SLC35C1, SNRPF, SQSTM1, STAM, TMEM39B, TOMM22, TOMM5, ULK1, USP13, VPS28, VPS37B, WDR45, WIPI1, XBP1

Column: 41419_2018_342_MOESM16_ESM.docx-0-Symbol
Caption: Supplementary Table 6b
Genes (33): ANXA1, ATF3, BCL2L1, BCL2L2, BID, BNIP3L, BRCA1, CASP2, CDK2, CDKN1A, DAP, DDIT3, DNAJA1, EMP1, GADD45A, GNA15, HMGB2, IER3, IL1A, IL1B, ISG20, JUN, MCL1, PEA15, RARA, RELA, RHOB, SAT1, SLC20A1, SQSTM1, TIMP1, TNFRSF12A, TSPO

Column: 41419_2018_342_MOESM18_ESM.docx-0-Gene
Caption: normalization. The fold changes were calculated by the 2−∆∆CT method (Supplementary Material 7, Table **S7**)  Supplementary Table 7
Genes (10): ATF3, ATF4, ATG5, DDIT3, DNAJB9, EDEM1, EIF2AK3, GAPDH, HSPA5, XBP1

Column: 41419_2018_342_MOESM15_ESM.docx-0-Symbol
Caption: apoptosis-related genes to be differentially expressed in erufosine-treated cells (Fig. 5a and Supplementary Table **S6a**)  Supplementary Table 6a
Genes (5): BCL2L1, CDKN1A, EMP1, RHOB, SLC20A1

Column: 41419_2018_342_MOESM17_ESM.docx-0-Symbol
Caption: Supplementary Table 6c
Genes (56): ANXA1, ATF3, BCL10, BCL2L1, BCL2L2, BID, BIRC3, BMP2, BNIP3L, BRCA1, BTG3, CASP1, CASP2, CAV1, CDK2, CDKN1A, DAP, DDIT3, DFFA, DNAJA1, DNAJC3, EMP1, GADD45A, GADD45B, GNA15, H1-0, HMGB2, HMOX1, IER3, IFNGR1, IGFBP6, IL18, IL1A, IL1B, ISG20, JUN, LEF1, MCL1, NEDD9, PDCD4, PEA15, PMAIP1, PPP2R5B, PPT1, RARA, RELA, RHOB, SAT1, SLC20A1, SOD2, SPTAN1, SQSTM1, TIMP1, TNFRSF12A, TNFSF10, TOP2A

Column: 41419_2018_342_MOESM1_ESM.docx-0-Symbol
Caption: to IC25, IC50, and IC75 concentrations (Fig.1c) (for all modulated genes, see Supplementary Tables **S1**)  Supplementary Table 1a
Genes (51): ANGPTL4, ARHGEF19, ARTN, BCL2L1, BRI3, BTG1, CDKN1A, CITED4, DUSP5, E2F2, EHD1, EMP1, ETV5, EZR, FLNB, FOSL1, GFPT1, GLIPR1, HBEGF, HSPA2, ITGB1, KLF2, KLF6, LAMB3, LCP1, LYPD1, MYADM, NASP, PGM3, PHLDA1, PLAU, PLEK2, PRICKLE1, PRNP, RBM23, RHOB, RHOC, SELENOS, SERPINE1, SLC16A3, SLC20A1, SLC52A2, SOX2, TGIF2, TM4SF19, TMEM154, TPM4, TRIM6, TUBB2A, UAP1, UPP1

Column: 41419_2018_342_MOESM14_ESM.docx-0-Symbol
Caption: Supplementary Table 5b
Genes (71): ATG101, ATG2A, ATG4C, ATG9A, ATP1B1, BLOC1S1, CHAF1B, CLDN7, COX8A, DAP, DYNLL1, EI24, FANCL, FNBP1L, GABARAPL1, HGS, HK2, HSP90AA1, HSPA8, ITGB4, LARP1B, LSM4, MAP1LC3B, MDH1, MEX3C, MFN2, MTMR14, MTMR3, MTSS1, MYLK, NPC1, NR2C2, NRBF2, NUP93, PARK7, PINK1, PLEKHM1, PLOD2, PNPO, PRKAG2, RB1CC1, RFWD3, RRAGC, SH3GLB1, SLC35C1, SLC37A4, SMURF1, SNRPB, SNRPD1, SNRPF, SQSTM1, STAM, STAT2, TMEM203, TMEM39B, TOMM20, TOMM22, TOMM40, TOMM5, TOMM6, TP53INP1, TXLNA, UBQLN1, ULK1, USP13, VPS28, VPS37B, VPS37C, WDR45, WIPI1, XBP1

Column: 41419_2018_342_MOESM9_ESM.docx-0-Symbol
Caption: Supplementary Table 3c
Genes (61): ACADVL, AIFM1, ARFGAP1, ASNS, ATF3, ATF4, ATP2A2, AUP1, CEBPB, CREB3L2, CREBRF, CXCL8, DDIT3, DERL2, DNAJB2, DNAJB9, DNAJC3, EDEM1, EIF2AK3, ERN1, FKBP14, GFPT1, GSK3B, HERPUD1, HM13, JUN, KDELR3, MYDGF, NCK2, NRBF2, PDIA5, PIK3R2, PLA2G4B, PMAIP1, PPP1R15A, PPP2CB, PPP2R5B, PSMC2, PSMC5, PSMC6, RNF103, RNF121, SEC31A, SELENOK, SELENOS, SERP1, STC2, SYVN1, TLN1, TMX1, TP53, TRIB3, TRIM13, UBE2G2, UBQLN1, UFM1, USP13, WIPI1, XBP1, YOD1, ZBTB17
